Gene lists read by software from the paper's tables and supplementary files (Rummagene). Names were converted to human gene symbols, whatever the organism studied; row order is not kept.

Genes (17): CD19 CD22 CD274 CD33 CEACAM5 DLL3 EGFR ERBB2 ERBB3 GPNMB LRRC15 ROR1 SEZ6 STEAP1 TACSTD2 TNFRSF17 TNFRSF8
Column: v1.xml-Table_1-Target

Paper: PMC13601608
